Source: Rummagene, which extracts columns of genes from supplementary tables. Genes are given as human symbols even where the study used another organism, and not in the table's order.

Genes (21): AZIN1, BLCAP, CCNI, COG3, COPA, CYFIP2, DCAF16, FLNA, FLNB, GIPC1, IGFBP7, KCNMA1, MIIP, NEIL1, NOVA1, SON, TMEM63B, TTLL3, ZNF140, ZNF358, ZNF397
Column: fgene-11-00194.nxml--Gene
Caption: (Figure 10). Of these, 26 sites, residing in 21 target genes, were statistically significant (**Table 2**)  Statistically significant differential recoding sitesIGFBP7COG3ZNF358COPAFLNADCAF16AZIN1BLCAPCCNIGIPC1ZNF140NOVA1TTLL3FLNBCYFIP2NEIL1MIIPSONZNF397KCNMA1TMEM63B

Paper: PMC7069340
